Gene lists read by software from the paper's tables and supplementary files (Rummagene). Names were converted to human gene symbols, whatever the organism studied; row order is not kept.

Genes (7): ROM1, CHM, PROM1, CDHR1, PRPH2, CRX, ELOVL4
Column: pgen.1010129.s002.xlsx-Sheet1-Unnamed_1
Caption: **S2 Table**  Allele frequencies of all coding nonsynonymous variants identified in macular dystrophy genes CDHR1, CHM, CRX, ELOVL4, PRPH2, PROM1, ROM1, in 622 STGD1/ABCA4 disease patients.(XLSX)  Click here for additional data file

Paper: PMC9000055
